Paper: PMC9877459
Source: Rummagene, which extracts columns of genes from supplementary tables. Genes are given as human symbols even where the study used another organism, and not in the table's order.

Column: Table_4.doc-0-Table_S4_Validation_of_the_regulatory_relationships_between_transcription_factors_and_hub_genes_in_public_databases
Caption: Click here for additional data file
Genes (6): BATF3 GMEB1 NFIA NR4A2 REST ZNF281

Column: Table_4.doc-0-Table_S4_Validation_of_the_regulatory_relationships_between_transcription_factors_and_hub_genes_in_public_databases_1
Caption: Click here for additional data file
Genes (15): APLP1 CALCA CDK5R2 CHGA CHGB KIF5C NEFL NEFM PCSK1 PTPRN RAB3A SCG2 SNAP91 SV2A UCHL1

Column: Table_3.doc-0-Table_S3_Primers_for_biomarkers_in_this_study
Caption: Click here for additional data file
Genes (21): APLP1 BATF3 CALCA CDK5R2 CHGA CHGB GMEB1 ID1 KIF5C NEFL NEFM NFIA PCSK1 PTPRN RAB3A REST SCG2 SNAP91 SV2A UCHL1 ZNF281
